Source: Rummagene, which extracts columns of genes from supplementary tables. Genes are given as human symbols even where the study used another organism, and not in the table's order.

Genes (134): RAB5C RPS7 RPL10A SEC13 PDHA1 SRSF10 RUVBL1 SNRNP200 NUP93 PHGDH MYO1B DCD PDIA4 STAU1 NUP205 LYAR ACIN1 EIF3F CHD4 SRP9 PNN PRDX2 GAR1 MOV10 TMPO RRP7A CAPZB RPS19 H3C15 RAC3 COXFA4 H3-3A GANAB GART YTHDF2 CNN1 NOP58 DDX18 TRAP1 ILF2 PRKACA PDCD11 SNRPA1 SRSF3 TOP2B MYBBP1A HNRNPUL1 NEFM HNRNPA3 CBR1 POLR2H SSR3 CYB5R3 IPO5 EPRS1 SUGP2 STOML2 GNAT3 NUMA1 RNPS1 NOP2 NOC3L SRSF9 MAT2A SRSF5 ATP2A2 PPP3CB HNRNPDL C1QBP COQ8A DDX17 DDX54 RARS1 ETF1 ARCN1 DERL1 SYNCRIP RPL7L1 PSMD14 FAF2 MKI67 PRPF19 PCBP1 YBX1 MYO1D C11orf98 PES1 SRRM2 RPLP0 IMMT HADHA ATP1A1 HDLBP TUBA1C COL14A1 CORO1A FTSJ3 H1-4 HNRNPAB RALY SNRPD3 RTRAF RSL1D1 TOP2A RBBP4 RAB9A RUVBL2 SCFD1 MATR3 LAS1L PRPF8 RADX AHCY GLO1 DHX15 DDX47 PTGES3 PABPC1 ILF3 PELP1 RPL15 KHSRP EIF3D TNPO1 MDC1 TPM3 CDC5L SMC3 ATAD3A CAPZA1 GCN1 SERPINA1 SF3B1 GTPBP4
Column: CAC2-45-608-s001.docx-6-Gene_name

Paper: PMC12067399
